Paper: PMC11377449
Source: Rummagene, which extracts columns of genes from supplementary tables. Genes are given as human symbols even where the study used another organism, and not in the table's order.

Column: 41598_2024_71625_MOESM3_ESM.docx-0-Gene
Genes (5): TIMP1, DAPK1, CDKN2A, GAPDH, BCL10
